Gene lists read by software from the paper's tables and supplementary files (Rummagene). Names were converted to human gene symbols, whatever the organism studied; row order is not kept.

Genes (8): CCL2 EGF IL10 IL2 IL4 IL5 IL6 VEGFA
Column: v1.xml-Table_2-Cytokine; v1.xml-Table_3-Cytokine

Paper: PMC3542828
